Paper: PMC12343819
Gene lists read by software from the paper's tables and supplementary files (Rummagene). Names were converted to human gene symbols, whatever the organism studied; row order is not kept.

Column: 41467_2025_62730_MOESM6_ESM.xlsx-Figure_7-Unnamed_1
Genes (149): COMT ACY1 NTRK2 GHRL DDC APOA5 PTK6 SCN1A KCNH2 SCAP EPHA8 KCNJ12 GAD1 KCNH7 KIT INA EP300 KCNQ5 ATP2A2 GRK4 SCN2A HP TUBA1B LRMDA PBRM1 KCNJ11 HAPLN4 POLR3G ADCY9 REL KCNN3 NFIB NCAN IGF1R PAX2 FBXL17 BDNF CCNY EIF4G1 WNK1 SPG7 EPHB4 RMC1 PDGFRA P2RX7 SERPINA1 NISCH IK HCN4 MAPK3 SLC12A1 KCNMA1 NTNG1 RORA GPX1 NPY LAMB3 CMPK1 TNRC6A CSMD1 TFPI2 FOXO3 LAT HTR1F MSANTD1 TRIT1 SLC6A15 HTR1A GRID1 KHK GRM2 AGAP1 GIPR ATXN1L MAP2K1 IL17F PTPRD MAP4 CNN3 OPCML DSCAM CKB PTGR2 CYP11B1 NLGN1 NEUROD1 KCND3 GNAQ LRP1B HOXA9 CCND1 FLT3 CACNB2 LRP1 OLA1 GRIA1 GRB14 PANX1 CDIPT KAT2B COL4A1 TCF7L2 FSHR HRH1 CELF4 CRTC1 RABEP1 ABCC8 HLA-DRB1 FHL2 LPAR2 EPHA3 ANKS1B ETV5 GRID2 CCK CTNNB1 PI4K2B PDE5A QPRT ACP3 ASIC2 DLG2 DNMT3A LYZ PPP3CA HMBS KCNB2 CHRM4 ADORA2B KLC1 FANCL CA8 PCSK1 NCAM1 STK24 NRXN1 RIPOR2 NCOA1 DOK5 CREB1 PKIA CADM2 PPP1R3A HSPA1L ERBB4 EPCAM EPHA5 ZMPSTE24
